Paper: PMC9702351
Gene lists read by software from the paper's tables and supplementary files (Rummagene). Names were converted to human gene symbols, whatever the organism studied; row order is not kept.

Column: fnut-09-1019259.nxml--Symbol
Caption: the top ten transcription factors identified are GATA2, POU2AF1, IRF3, GATA1, NR2F2 or PPARA (**Table 1**)  Potential transcription factors that modulate differentially expressed protein coding genes with consumption of anthocyanin-rich black beans extractGATA2POU2AF1SIX1BCL3RESTIRF3MECP2GATA1NR2F2PPARA
Genes (10): BCL3 GATA1 GATA2 IRF3 MECP2 NR2F2 POU2AF1 PPARA REST SIX1
